Paper: PMC9941226
Gene lists read by software from the paper's tables and supplementary files (Rummagene). Names were converted to human gene symbols, whatever the organism studied; row order is not kept.

Column: 12094_2022_2969_MOESM3_ESM.xlsx-LUAD-Gene_ID
Caption: Supplementary Table S3: Summary of the Pearson{\rsquo}s correlation coefficients
Genes (751): AAMDC ABCA3 ABCA6 ABCA8 ABCA9 ABCC9 ABI3BP ABTB1 ACKR1 ACOXL ACP5 ACVRL1 ADAM33 ADAMTS1 ADAMTS15 ADAMTS4 ADAMTS9 ADAMTSL3 ADCY4 ADCYAP1 ADCYAP1R1 ADGRD1 ADGRE1 ADGRE3 ADGRL2 ADGRL3 ADGRL4 ADH1B ADIRF ADPRH ADRB1 ADRB2 ADTRP AGBL1 AGER AGTR2 AIF1 AK1 ALAS2 ALOX5AP AMPD1 ANGPT1 ANGPTL1 ANK2 ANKRD1 ANKRD33B ANO2 ANOS1 ANXA3 ANXA6 ANXA8L1 AOC3 AOX1 AP1S2 APCDD1 APLF APOH APOL3 AQP4 AQP9 ARHGAP15 ARHGAP18 ARHGAP29 ARHGAP6 ARHGDIB ARHGEF15 ARHGEF26 ARHGEF3 ARHGEF6 ARRB2 ARRDC4 ASPA ATF3 ATP1A2 ATP2B1 ATXN3 B3GALNT1 BCL2A1 BDNF BIN2 BIRC3 BMP2 BMP5 BMPER BMPR2 BMX BRINP3 BST1 BTG2 BTK BTNL8 BTNL9 C10orf67 C11orf21 C11orf96 C19orf38 C1QA C1QB C1QTNF2 C1orf162 C1orf21 C20orf202 C3AR1 C4BPA C5 C5AR1 CA2 CA3 CA4 CACNB4 CADPS CALCRL CAMK2N1 CAMP CARD16 CASP1 CASQ2 CAT CAV1 CAV2 CBX7 CCDC141 CCDC68 CCDC85A CCL14 CCL17 CCL21 CCL3 CCL4 CCL5 CCN1 CCND2 CCR1 CCRL2 CD101 CD177 CD274 CD300E CD300LF CD300LG CD34 CD36 CD52 CD53 CD58 CD69 CD83 CD86 CDH19 CDK15 CDKN2B CDO1 CEACAM3 CEACAM4 CEBPD CFP CFTR CGNL1 CH25H CHN1 CHRDL1 CLDN11 CLEC12A CLEC1A CLEC2B CLEC4M CLEC7A CLEC9A CLIC5 CLK1 CNTFR CNTLN CNTN4 CNTN6 CNTNAP3 CNTNAP3B COL6A5 COLEC12 COLGALT2 CPA3 CPED1 CR1 CRBN CREBRF CRISPLD2 CSF2RB CSF3 CSRNP1 CST7 CSTA CTNNAL1 CTSF CTSG CTSO CTSS CX3CL1 CX3CR1 CXCL8 CXCR4 CYB5A CYBB CYBRD1 CYP27A1 CYP2U1 CYRIA CYSLTR1 CYYR1 DAPK2 DCC DDX3Y DENND2A DES DKK2 DLC1 DMTN DNAJB4 DOCK11 DOK2 DPEP2 DPH3 DUSP1 DUSP2 EBF1 ECSCR EFCC1 EFEMP1 EGR1 EGR3 ELAPOR2 EMP2 EMP3 ENPP4 ENTREP1 ERBB4 ERG ESYT3 ETS1 FABP4 FABP5 FAM13C FAM167A FAM180A FAM181A FAM184A FAM241A FAM43A FAT4 FBLN1 FCER1G FCGR2A FCN1 FCN3 FERMT2 FEZ1 FFAR4 FGD3 FGF10 FGF2 FGFBP2 FGR FHL5 FILIP1 FLACC1 FMO2 FOS FOSB FPR1 FPR2 FREM1 FREM2 FXYD1 FXYD6 FYN FZD4 G0S2 GABARAPL1 GADD45B GALNT18 GAS7 GASK1A GATA6 GCA GCSAML GFRA1 GGTA1 GIMAP2 GIMAP4 GIMAP5 GIMAP8 GJA4 GKN2 GLDN GLIPR2 GMFG GMPR GNLY GPC3 GPC5 GPD1 GPIHBP1 GPM6A GPR65 GRAP2 GRIA1 GSTM5 GTF2B GYPE HACD4 HBA2 HBB HBEGF HCK HDC HECA HFM1 HGF HHIP HIGD1B HK3 HLF HLX HMCN1 HMGCLL1 HMGCS1 HPGDS HPS5 HPSE2 HSD17B6 HSDL2 HSPB8 ICAM2 ICAM4 ID2 IDO1 IER2 IFI30 IFIT2 IFIT3 IFNGR1 IFT57 IGSF10 IKZF1 IL33R IL34 IL6 IL6R IL7R INMT INPP5K IRAG2 IRF1 ITIH3 ITIH5 ITLN2 ITM2A ITPRID2 ITPRIP JAK2 JAM2 JAML JCHAIN JDP2 JUN JUNB KAT2B KCNA5 KCNAB1 KCNK3 KCNT2 KCTD16 KHDRBS2 KIAA0040 KIAA0408 KL KLF2 KLRD1 KLRK1 KRT4 L1TD1 LAMA2 LAMP3 LAT2 LBH LCP1 LCP2 LDB3 LGALSL LGI4 LHFPL6 LIFR LILRA1 LILRA5 LIMS2 LIN7A LMBRD1 LMO2 LONRF1 LRRC2 LRRC36 LRRN4CL LSAMP LST1 LTC4S LURAP1L LY86 MAFF MAN1A1 MAP7D3 MARCO MASP1 MATK MATN2 MBNL3 MCEMP1 MCOLN3 MEFV MEIS1 MEOX1 MEOX2 MFAP3L MFAP4 MGAT3 MICU3 MINDY3 MME MMP25 MMRN1 MMRN2 MNDA MOB3C MPP1 MRC1 MS4A15 MS4A2 MS4A4A MS4A7 MSR1 MSRB3 MT1E MT1M MT1X MT2A MTURN MXRA7 MYCT1 MYH11 MYO1B MYO7B NAALAD2 NAP1L2 NAV3 NCAM1 NCF1 NCF2 NDRG4 NEBL NECAB1 NEDD9 NEGR1 NEK7 NEXN NFASC NFE2L2 NFKBIA NFKBIZ NHERF2 NHSL1 NHSL2 NINJ2 NIPSNAP3A NKD2 NLGN4X NLRC4 NLRP3 NMUR1 NOSTRIN NOVA2 NPNT NTM NTN4 NTRK2 NTRK3 NUPR1 NXF3 OASL OGN OLFML1 OLR1 OSGIN2 OSTF1 OTUD1 P2RX2 P2RY1 P2RY14 PADI2 PALMD PAMR1 PAPPA2 PAPSS1 PAPSS2 PARD6B PAX6 PCDH17 PCDH9 PCOLCE2 PDE2A PDE5A PDE7B PDLIM2 PDLIM3 PDZD2 PDZRN3 PECAM1 PGM5 PHACTR1 PHACTR2 PHLDB2 PID1 PIEZO2 PIGA PIGK PIK3IP1 PIK3R1 PKHD1L1 PKIA PLA2G2A PLA2G4F PLAC9 PLBD1 PLCL1 PLCL2 PLEK PLEKHA2 PLK3 PLPP3 PLPPR4 PMP22 PNRC2 PPP1R15A PPP1R16B PPP1R3C PPP3CC PRCP PRDM5 PRELP PREX1 PREX2 PRICKLE1 PRICKLE2 PRKCB PRKCE PRSS35 PRX PTGDS PTGER4 PTPN5 PTPRQ PXDC1 RAB30 RAB44 RAI2 RAMP3 RANBP3L RAP1A RASGEF1B RASL11A RASSF8 RBMS3 RBP4 RBP7 RCAN1 RCAN2 RCSD1 REEP1 RELL1 RERG RETN RFLNB RFTN2 RGCC RGS2 RGS5 RHOJ RILPL2 RIPOR2 RND3 RNF122 RNF144B ROR1 RP2 RRAD RSAD2 RSPO2 RSPO4 RUBCNL RUNX1T1 RXFP1 S100A4 S100A8 S1PR4 S1PR5 SAMD9 SASH1 SBDS SCARA3 SCARA5 SCGB1A1 SCN2B SCN4B SCUBE1 SDC2 SELENBP1 SELENOP SELL SELP SELPLG SEMA3G SEMA6A SERINC1 SERPING1 SERTAD1 SESN1 SFRP1 SFTPA1 SFTPA2 SFTPC SGCA SGCG SGK1 SH3BGRL SH3BP5 SH3GL3 SHC3 SIGLEC5 SIGLEC6 SIRPB1 SLC11A1 SLC14A1 SLC19A3 SLC1A1 SLC24A4 SLC27A6 SLC2A3 SLC31A2 SLC39A8 SLC40A1 SLC6A4 SLC7A7 SLC8A1 SLC8A3 SLC9A9 SLC9B1 SLCO2A1 SLCO4C1 SLIT2 SLIT3 SMTNL2 SNRK SNX10 SNX2 SOBP SOCS2 SOX17 SOX5 SPAAR SPARCL1 SPOCK2 SPON1 SRPX SRSF5 SSBP2 ST8SIA6 STARD9 STX11 STX12 STXBP6 SULT1B1 SVEP1 SYN2 SYNDIG1L SYNM SYNPO SYNPO2 SYT15 TAGAP TAMALIN TBX21 TBX4 TCEAL7 TEK TENT5B TGFBR3 TGM1 THEMIS2 TIE1 TIMP3 TINAGL1 TLL1 TLR4 TLR8 TM4SF18 TMCC3 TMEM100 TMEM220 TMEM35B TMEM47 TMEM71 TMEM88 TMOD2 TMT1A TNF TNFSF10 TNIP3 TNNC1 TNNT3 TNS1 TNXB TPPP3 TPSAB1 TPSB2 TPSD1 TREML1 TRPC4 TSC22D3 TSPAN12 TSPAN4 TSPAN7 TSPYL2 TTN TUBB1 TYROBP UBASH3B UNC45B UPK3B USHBP1 UST VEPH1 VIPR1 VNN2 VSIG2 VSIG4 VSIR VSTM4 WFDC1 WNT11 WNT2B XPNPEP2 ZBTB16 ZEB2 ZFP36 ZNF106

Column: 12094_2022_2969_MOESM3_ESM.xlsx-lSCC-Gene_ID
Caption: Supplementary Table S3: Summary of the Pearson{\rsquo}s correlation coefficients
Genes (1509): A2M AARD ABCA3 ABCA6 ABCA8 ABCA9 ABCB1 ABCB5 ABCC6 ABCC9 ABCG1 ABCG2 ABHD2 ABHD5 ACAA2 ACACB ACADL ACADSB ACE ACKR1 ACOXL ACP5 ACSF2 ACSL1 ACSL4 ACSL5 ACSM1 ACSS2 ACSS3 ACTN2 ACVRL1 ADA2 ADAMTS1 ADAMTS8 ADAMTS9 ADAMTSL3 ADAMTSL4 ADARB1 ADCY4 ADCY9 ADCYAP1 ADGRD1 ADGRE1 ADGRE3 ADGRF5 ADGRL2 ADGRL4 ADH1B ADHFE1 ADIRF ADPRH ADRA1A ADRB1 ADRB2 ADTRP AFAP1L1 AFDN AFF3 AGBL1 AGER AGPAT2 AGRP AGTPBP1 AGTR1 AGTR2 AHCYL2 AIF1 AK1 AKAP12 AKAP13 AKNA ALAS2 ALDH1A2 ALDH1A3 ALDH2 ALDH3A2 ALDH3B1 ALOX15B ALOX5 ALOX5AP ALPK3 ALPL ALS2CL AMOTL2 ANGPT1 ANGPT4 ANGPTL1 ANK2 ANKRD1 ANKRD13A ANKRD29 ANKRD44 ANKS1A ANOS1 ANPEP ANXA1 ANXA11 ANXA3 ANXA5 ANXA6 AOC3 AP1S2 APBB1 APBB1IP APH1B APLN APLNR APLP2 APOA1 APOBR APOC1 APOD APOLD1 AQP1 AQP3 AQP4 AQP9 ARAP1 ARAP2 ARAP3 AREG ARFGEF3 ARHGAP15 ARHGAP18 ARHGAP20 ARHGAP25 ARHGAP29 ARHGAP30 ARHGAP31 ARHGAP44 ARHGAP6 ARHGDIB ARHGEF10 ARHGEF15 ARHGEF2 ARHGEF26 ARHGEF28 ARHGEF3 ARHGEF6 ARID4A ARID5A ARL6IP5 ARMCX1 ARRB1 ARRB2 ARRDC2 ARRDC3 ARRDC4 ARSD ASAH1 ASPA ATOH8 ATP10A ATP11A ATP13A4 ATP2C2 ATP6V0D1 ATP6V1B2 ATP8A1 ATXN7 AVPI1 AXIN2 AZGP1 B3GNT7 B3GNT8 BANK1 BCAM BCL2A1 BDH2 BDKRB1 BEST1 BEX4 BIN2 BIRC3 BMP2 BMPR2 BMX BORCS7 BPI BPIFB1 BST1 BTBD9 BTD BTG2 BTK BTN3A3 BTNL9 C11orf21 C11orf96 C14orf132 C16orf54 C16orf89 C1QA C1QB C1QC C1QTNF7 C1orf116 C1orf162 C1orf198 C1orf21 C2 C20orf202 C3AR1 C4BPA C4BPB C5 C5AR1 C7 C8B CA1 CA13 CAB39L CABLES1 CACNA2D2 CADM1 CADM3 CADPS2 CALCOCO1 CALCRL CAPN2 CAPN3 CAPN9 CAPZA2 CARD6 CASP10 CASS4 CAT CAV1 CAV2 CAVIN1 CAVIN2 CBX7 CCBE1 CCDC141 CCDC68 CCDC69 CCL14 CCL17 CCL2 CCL20 CCL23 CCL5 CCM2L CCN5 CCND3 CCPG1 CCR1 CCR4 CCRL2 CD101 CD151 CD244 CD247 CD300C CD300E CD300LB CD300LF CD300LG CD302 CD33 CD36 CD40LG CD47 CD48 CD52 CD53 CD55 CD58 CD5L CD68 CD69 CD81 CD83 CD86 CD93 CDC14A CDC42SE2 CDH5 CDHR3 CDKL2 CDO1 CDS2 CEACAM21 CEACAM8 CEBPB CELF2 CEMIP2 CEP112 CFAP221 CFAP91 CFD CFI CFL2 CFP CFTR CGNL1 CHIA CHIT1 CHP1 CHPT1 CHRDL1 CIITA CIMAP3 CIMIP6 CIRBP CISH CITED2 CLDN18 CLDN23 CLEC12A CLEC14A CLEC1A CLEC3B CLEC4D CLEC4E CLEC4M CLIC2 CLIC5 CMTM2 CMTM5 CNN1 CNN3 CNR1 COL21A1 COL4A3 COL4A4 COL6A5 COL6A6 COLEC12 CORO1A COTL1 COX4I2 CPA3 CPAMD8 CPB2 CPED1 CPM CPPED1 CPVL CR1 CRACDL CRBN CREBL2 CREBRF CREM CRIP1 CRISPLD2 CRTAC1 CRTAM CRTAP CRY2 CRYL1 CSF1 CSF2RA CSF2RB CSF3 CSF3R CSGALNACT1 CSRNP1 CST3 CST6 CST7 CTDSPL CTNNAL1 CTSG CTSH CTSS CX3CR1 CXCL12 CXCL16 CXCL17 CXCL2 CXCL3 CXCR1 CXCR2 CXCR4 CYB5A CYBB CYBRD1 CYFIP2 CYP27A1 CYP2B6 CYP4B1 CYP4V2 CYRIA CYSLTR1 CYSTM1 CYTIP CYYR1 DAAM2 DAB2 DAPK1 DAPK2 DDAH2 DDC DDX3Y DENND2A DENND3 DENND4C DENND5A DEPP1 DES DGKE DLC1 DNAH12 DNAH6 DOCK10 DOCK11 DOCK2 DOCK4 DOCK8 DOCK9 DOK2 DPEP2 DPP4 DPP6 DPT DPYD DPYS DPYSL2 DRAM1 DSTN DUOX1 DUOXA1 DUSP1 DUSP2 DUSP3 DUSP5 DUSP6 DYSF ECHDC1 ECSCR EDEM1 EDN1 EDNRB EFCC1 EFEMP1 EFHB EFR3B EGFL7 EGR1 EGR2 EHD1 EHD2 EHD4 EIF4E3 ELAPOR2 ELF5 ELN EMB EMCN EMILIN2 EMP1 EMP2 EMP3 ENG ENPEP ENPP4 EOGT EPAS1 EPB41L2 EPB41L3 EPB41L5 EPS15 ERBB4 ERG ERICH2 ERICH3 ERN1 ERRFI1 ESAM ESM1 ETS1 ETS2 ETV1 EVL EXOC3L1 EXOC6 EZH1 EZR F10 F11 F13A1 F8 FABP4 FAM107A FAM107B FAM110D FAM13C FAM149A FAM162B FAM167A FAM177A1 FAM180A FAM241A FAM3B FAM78A FAR2 FAT3 FAT4 FAXDC2 FBLN5 FBP1 FBXL5 FBXO33 FCAR FCER1G FCGR2A FCGR3A FCGR3B FCGRT FCHO2 FCN1 FCN3 FCRL6 FERMT2 FERMT3 FES FFAR4 FGD2 FGD3 FGD4 FGD5 FGF7 FGG FGL2 FGR FHDC1 FHL1 FHL5 FHOD1 FIG4 FILIP1 FILIP1L FKBP5 FLI1 FLRT3 FLT1 FLT4 FLVCR2 FMNL1 FMO2 FMO5 FNBP1 FNIP2 FOLR1 FOLR2 FOXO4 FOXP1 FPR1 FPR2 FREM1 FRMD3 FRMD4A FRMD4B FRY FUCA1 FXYD1 FXYD6 FYB2 FYCO1 FYN FZD4 FZD5 G0S2 GAB2 GAB3 GABARAP GABARAPL1 GALC GALNT12 GALNT5 GANC GAS6 GAS7 GATA6 GBP4 GCHFR GCNT4 GCSAML GEM GFRA2 GGA2 GGTA1 GGTLC1 GIMAP2 GIMAP5 GIMAP7 GIMAP8 GJA4 GJA5 GJC2 GK GKN2 GLDN GLIPR2 GLRX GMFG GMPR GNA14 GNAI2 GNAQ GNG11 GNG2 GPBAR1 GPCPD1 GPD1 GPD1L GPER1 GPIHBP1 GPM6A GPR17 GPR183 GPR65 GPRC5A GPRC5C GPRIN2 GPRIN3 GPX3 GRAMD2A GRIA1 GRK5 GRN GSAP GSTM5 GUCY1A2 GYPC GZMH GZMM HACD4 HAGH HAL HAVCR2 HBA2 HBEGF HCK HCLS1 HCST HDC HEG1 HEXA HHEX HHIP HHLA2 HIGD1B HIP1 HIPK1 HK3 HLF HMGCS2 HNMT HOPX HPCAL1 HPGD HPGDS HPN HSD17B11 HSD17B4 HSD17B6 HSDL2 HSPA12B HSPB7 HSPB8 HYAL1 ICAM1 ICAM2 ICAM3 ID2 ID4 IDI1 IDO1 IFI30 IFIT2 IFIT5 IFITM2 IFNGR1 IGSF10 IKZF1 IL10RA IL18R1 IL18RAP IL1B IL1R1 IL33 IL34 IL6R IL6ST IL7R INMT INPP5D INPP5K INSC INSIG1 IPCEF1 IQCN IQSEC1 IQSEC3 IRAK3 IRF1 IRF8 ITGA1 ITGA10 ITGA8 ITGA9 ITGAL ITGAX ITGB2 ITIH5 ITK ITM2A ITPK1 ITPKC ITPR1 ITPRIP IYD JADE1 JAK2 JAM2 JAM3 JAML JCAD JDP2 JUN JUNB JUND KANK2 KANK3 KAT2B KBTBD11 KCNA3 KCNAB2 KCNJ15 KCNJ8 KCNK3 KCNT2 KCTD12 KDR KIAA0040 KIAA0408 KIF1C KITLG KLB KLF11 KLF13 KLF15 KLF2 KLF6 KLF9 KLHDC1 KLHL33 KLRB1 KLRD1 KNDC1 LAIR1 LAMB2 LAMP3 LAPTM5 LAT2 LATS2 LBH LDB2 LEPROTL1 LGALS3 LGALS9 LGALSL LHFPL6 LIFR LILRA1 LILRA2 LILRA5 LILRB3 LILRB5 LIMCH1 LIMD1 LIMS2 LIPA LIPN LITAF LMBRD1 LMCD1 LMO2 LMO3 LMO7 LOC102724197 LOC102724428 LONRF1 LONRF3 LPCAT1 LPIN2 LPL LPXN LRATD2 LRMDA LRP2 LRPAP1 LRRC32 LRRC36 LRRFIP1 LRRK2 LSP1 LTA4H LTBP4 LTK LY86 LYN LYVE1 LYZ MAFF MAGI3 MALL MALRD1 MAMDC2 MAN1A1 MAP3K3 MAP3K8 MAPK4 MARCHF2 MARCO MASP1 MBIP MBP MCAM MCL1 MCTP1 MEDAG MEF2C MEFV MEGF9 METRNL MFAP4 MFNG MFSD2A MGAT3 MGP MIA2 MICAL2 MID1IP1 MINDY3 MITF MLLT6 MLPH MMP28 MMRN1 MMRN2 MNDA MOB3B MPC1 MPEG1 MPP1 MPP7 MRAS MRC1 MS4A14 MS4A15 MS4A2 MS4A3 MS4A4A MS4A6A MS4A7 MSLN MSMO1 MSN MSR1 MSRA MSRB3 MT1E MT1M MT2A MTARC2 MTM1 MTMR14 MTURN MTUS1 MUC1 MUC15 MUSK MVB12B MXD4 MYADM MYCT1 MYD88 MYH10 MYH14 MYL12A MYL9 MYLIP MYO1C MYO1F MYO1G MYO5B MYO9A MYOM2 MYRF MYZAP N4BP2L1 N4BP3 NACC2 NALF1 NAPSA NBEAL1 NCEH1 NCF2 NCF4 NCKAP1L NCKAP5 NCMAP NCOA7 NDEL1 NDN NDNF NDST1 NEBL NECAB1 NEDD4L NEIL1 NEK7 NES NEXN NFAM1 NFATC2 NFE2 NFIB NFIL3 NFKBIA NFKBIZ NHERF2 NIBAN1 NIBAN2 NIM1K NINJ2 NKG7 NLRC4 NLRP1 NLRP3 NNMT NOD1 NOSTRIN NPC2 NPDC1 NPNT NPR1 NR3C2 NR4A2 NR4A3 NR5A2 NRGN NRP1 NTN4 NUMB NXPH3 OASL OCLN OLFML1 OLR1 OSBPL11 OSCAR OSTF1 OTUD1 OTULINL P2RX7 P2RY14 PAG1 PALD1 PALM2AKAP2 PAPSS2 PAQR5 PAQR8 PARD3B PARD6B PARM1 PARVG PBXIP1 PCDH1 PCDH12 PCDH15 PCDH17 PCDH20 PCOLCE2 PCTP PCYOX1 PDE1B PDE1C PDE2A PDE3B PDE4B PDE4D PDE5A PDGFB PDK4 PDLIM2 PDZD2 PEAK1 PEBP4 PECAM1 PER1 PER3 PFKFB2 PGC PGM1 PGM5 PHACTR1 PHACTR2 PHACTR3 PHYHD1 PI16 PID1 PIEZO2 PIGR PIK3CG PIK3IP1 PIK3R5 PIP4K2A PIP5K1B PKHD1L1 PKIG PKN1 PLA1A PLA2G4C PLA2G4F PLAAT3 PLAAT4 PLAAT5 PLAC9 PLBD1 PLCB2 PLCL1 PLCL2 PLCXD3 PLEK PLEKHB1 PLEKHH2 PLEKHO2 PLIN2 PLIN5 PLK3 PLLP PLPP3 PLSCR4 PLXNA2 PLXND1 PMP22 PNMA2 PNPLA6 PNPLA7 PNRC1 PODN PODXL PON3 PPARG PPARGC1A PPM1D PPM1F PPM1K PPM1M PPP1R12B PPP1R14A PPP1R16B PPP1R1B PPP2CB PPP2R5A PPP3CC PRAM1 PRELP PREX1 PREX2 PRG4 PRICKLE2 PRKCB PRKCD PRKCE PRKCH PROK2 PROS1 PRR29 PRSS8 PRTG PRX PRXL2C PTAFR PTGDS PTGER2 PTGER4 PTGIS PTGS2 PTH1R PTK2B PTPN21 PTPN5 PTPN6 PTPRB PTPRC PTPRE PTPRG PTPRJ PTPRM PTPRO PTPRQ PXDC1 PXMP4 PYGM PZP QKI QSOX1 RAB11FIP1 RAB20 RAC2 RALGAPA2 RAMP2 RAMP3 RAPGEF2 RASD1 RASEF RASGRF1 RASGRP2 RASGRP3 RASGRP4 RASL12 RASSF1 RASSF2 RASSF3 RASSF5 RBM47 RBMS2 RBMS3 RBP2 RBP4 RBPMS RCAN1 RCAN2 RCSD1 RDX RECK REEP5 REM1 RENBP REPS2 RFLNB RFTN1 RFX2 RGL1 RGN RGS16 RGS2 RGS22 RGS3 RGS5 RHOA RHOB RHOBTB2 RHOU RILP RIN3 RIPK3 RIPOR2 RMDN3 RNASE1 RNASE4 RND1 RNF125 RNF130 RNF144B RNF145 RNF19A ROR1 RORA RORC ROS1 RP2 RPS27L RPS4Y1 RPS6KA2 RRAD RRAS RSPH4A RSPO1 RSPO2 RTKN2 RTN1 RXRG S100A12 S100A4 S1PR1 S1PR4 SACM1L SAMD4A SAMHD1 SAMSN1 SAP30L SARAF SASH3 SCARA5 SCARF1 SCEL SCGB1A1 SCGB3A1 SCGB3A2 SCIMP SCN2B SCN4B SCN7A SCNN1B SCNN1G SCTR SDC4 SDCBP SDR16C5 SEC14L3 SEC14L6 SECISBP2L SECTM1 SELE SELENBP1 SELL SELP SELPLG SEMA3B SEMA3G SERINC1 SERPINA1 SERPINB6 SERPING1 SERTAD1 SERTM1 SESN1 SFTA2 SFTPB SFTPD SGCE SGMS1 SGMS2 SH2B3 SH2D3C SH2D4A SH3BGRL SH3KBP1 SH3TC1 SHANK3 SHC3 SHE SHROOM3 SHROOM4 SIGLEC1 SIGLEC14 SIGLEC5 SIGLEC6 SIK1 SIK2 SIRPB1 SIRPB2 SLA SLC11A1 SLC14A1 SLC16A12 SLC16A4 SLC16A5 SLC19A3 SLC1A1 SLC22A3 SLC22A31 SLC27A3 SLC2A3 SLC31A2 SLC34A2 SLC35A1 SLC39A8 SLC43A2 SLC43A3 SLC44A2 SLC44A4 SLC46A2 SLC46A3 SLC47A1 SLC4A4 SLC6A20 SLC6A4 SLC7A7 SLC8A1 SLC8A3 SLCO2A1 SLCO2B1 SLCO4C1 SLFN11 SLIT3 SMAD6 SMAD7 SMAD9 SMAP2 SMARCA2 SNRK SNTB1 SNURF SNX10 SNX2 SNX25 SNX30 SOCS3 SOD3 SORBS1 SORBS2 SORT1 SOX17 SOX18 SPAG6 SPARCL1 SPATA13 SPATA6L SPI1 SPN SPNS2 SPOCK2 SPRING1 SPTBN1 SRGN SRSF5 SSH2 ST3GAL5 ST3GAL6 ST6GALNAC5 ST6GALNAC6 ST7 STAC STARD8 STARD9 STAT5A STAT5B STEAP4 STING1 STK10 STK17B STOM STX11 STX12 STX2 STX7 SULT1A1 SUMF1 SUSD1 SUSD2 SWAP70 SYK SYNE1 SYNE3 SYNPO SYNPO2 SYT11 SYT15 SYTL3 TACC1 TAGAP TAL1 TAMALIN TAOK2 TAOK3 TAPT1 TARP TBC1D1 TBC1D10C TBC1D2B TBX2 TBX21 TBX4 TBXAS1 TCF21 TCIM TCP11L2 TCTA TDRD10 TEC TEK TENT5B TFEC TFPI TGFBR2 TGFBR3 TGM2 TGOLN2 THBD THEMIS THEMIS2 TIE1 TIMP3 TJP2 TK2 TLCD2 TLR4 TLR7 TLR8 TMBIM4 TMC5 TMEM100 TMEM125 TMEM139 TMEM163 TMEM164 TMEM170B TMEM204 TMEM219 TMEM236 TMEM245 TMEM273 TMEM35B TMEM47 TMEM88 TMEM9B TMOD3 TMPRSS2 TMT1A TMX4 TNFRSF10C TNFRSF10D TNFRSF14 TNFRSF1B TNFSF13 TNFSF15 TNFSF8 TNNC1 TNNI2 TNS1 TNS2 TNXB TOB1 TOM1L2 TOR1AIP1 TOR4A TPK1 TPPP TPPP3 TPSAB1 TPSB2 TRAK2 TRAT1 TREM1 TREM2 TRHDE TRIB1 TRIM22 TRPC6 TRPV2 TSC22D1 TSC22D3 TSPAN12 TSPAN13 TSPAN15 TSPAN3 TSPAN32 TSPAN4 TSPYL1 TTN TUBA1A TUBB1 TXK TXNIP TYROBP UBASH3B UBTD1 UBXN10 UNC13B UNC13D UNC45B UPK3B USHBP1 USP25 USP44 UTRN VAMP5 VAMP8 VASH1 VAT1 VAV1 VEPH1 VGLL3 VIM VIPR1 VNN1 VNN2 VPS37B VSIG2 VSIG4 VSIR VWA3A VWA3B VWA5A VWF WAS WDFY4 WDR49 WFDC1 WWC2 WWC3 XPC YPEL2 ZBTB16 ZBTB20 ZBTB4 ZCCHC24 ZDHHC11B ZDHHC2 ZEB2 ZFP36L2 ZMAT1 ZMYND10 ZMYND11 ZMYND15 ZNF106 ZNF189 ZNF331 ZNF366 ZNF385B ZNF441
